Source: Rummagene, which extracts columns of genes from supplementary tables. Genes are given as human symbols even where the study used another organism, and not in the table's order.

Genes (45): ADARB2, ADH1A, ARPP21, ATF7IP2, CGNL1, CNST, CNTN6, CYP2R1, DIP2C, EQTN, FAM117B, FER1L6, GRIN2A, GTPBP4, ICA1L, IDI1, IDI2, LYG1, LYG2, MBD3L2, MBD3L3, MBD3L4, MBD3L5, MGAT4C, NLRP4, NLRP5, NLRP8, OR4A15, OR4A16, OR4C11, OR4C16, OR4C6, OR4P4, OR4S2, OR5D13, PDE3B, PLCG2, SGCZ, TGS1, TRIM48, WDR37, ZNF350, ZNF557, ZNF615, ZNF787
Column: mp2014174x5.xls-Sheet1-Unnamed_0
Caption: Click here for additional data file

Paper: PMC5038134
